Paper: PMC11463007
Gene lists read by software from the paper's tables and supplementary files (Rummagene). Names were converted to human gene symbols, whatever the organism studied; row order is not kept.

Column: IRNF_A_2409331_SM4771.docx-0-TF
Genes (38): AHR, AR, ARNT, ATF2, BCL6, BCOR, BRD2, BRD4, CDK9, CEBPA, CEBPB, CREB1, CREBBP, CTBP2, CTCF, E2F1, EGLN2, EP300, ERG, ESR1, ETS1, FLI1, FOS, FOSL1, FOXA1, FOXA2, FOXM1, FOXP1, FOXP2, GABPA, GATA1, GATA3, GATA4, HDAC1, IRF1, IRF4, POU2F1, TP63

Column: IRNF_A_2409331_SM4771.docx-0-TF_1
Genes (38): BRD4, E2F6, EP300, ETS1, FLI1, FOS, FOXA2, GTF2B, HDAC1, HDAC2, HIF1A, JUN, JUND, KLF1, KLF4, KLF9, MAX, MAZ, MYB, MYOD1, NANOG, NCOR2, NFIC, NR2F2, PBX3, PGR, RAD21, SMC1A, SMC3, SPI1, STAG1, TCF3, TEAD4, USF1, USF2, ZBTB7A, ZEB1, ZNF263

Column: IRNF_A_2409331_SM4766.docx-0-Gene_Symbol
Genes (48): AIM2, APIP, BST2, CARD8, CASP1, CASP3, CASP4, CASP5, CASP6, CASP7, CASP8, CTSG, DEPTOR, DHX9, DPP8, DPP9, FGF21, FOXO3, FOXP3, GBP1, GSDMA, GSDMB, GSDMC, GSDMD, GSDME, GZMA, GZMB, HMGB1, IL18, IL1B, MEFV, NAIP, NEK7, NFE2L2, NLRC4, NLRP1, NLRP3, NLRP9, PYCARD, SEC22B, SIRT1, STAT3, TP53, TP63, TREM2, TRIM24, TXNIP, ZBP1

Column: IRNF_A_2409331_SM4766.docx-0-Gene_Symbol_1
Genes (48): AGER, ANXA1, APOE, ATP6AP1, BRD4, BTN3A1, CD274, CEBPB, CLEC5A, CRTAC1, CTSV, DDX3X, EEF2K, ELANE, ERP44, ETS1, FMR1, FPR2, GJA1, HTRA1, IFI16, IKBKE, IL17A, KIF23, MAPK14, MLKL, NDUFA13, NFKB1, P2RX7, PAK2, PCSK9, PKM, PRDM1, PTPN11, SDHB, SESN2, SETD7, SEZ6L2, SIGLEC15, SMIM1, SNIP1, TET2, TNF, TRAF6, TRIM25, UTS2, VDR, ZNF532

Column: IRNF_A_2409331_SM4766.docx-0-Gene_Symbol_2
Genes (48): ABL1, ATG5, BSG, CEP55, CHRFAM7A, CITED2, CPTP, CXCL8, ELAVL1, EPHA2, FAT1, GPER1, GSK3B, HDAC6, ICAM1, IKZF1, IL13RA2, IL32, IL37, MALT1, MAP3K20, MMP1, MPEG1, MST1, NLRX1, PGF, PIF1, PPARG, PRF1, PRMT5, PTGS2, PTX3, SIGLEC14, SLC16A4, SLC30A7, STING1, STK4, SYVN1, TFAM, TLR2, TLR3, TRIM21, UBR2, USF2, USP25, VEGFA, VTN, YTHDF2

Column: IRNF_A_2409331_SM4766.docx-0-Gene_Symbol_3
Genes (47): ADORA1, ADORA2A, ADORA2B, ADORA3, CAMP, CDK9, DRD2, FGF5, FNDC4, FNDC5, GBP5, IL18BP, IL36B, IL36G, IRF1, IRF2, IRF3, IRF9, MAP3K7, METTL14, METTL3, MKI67, MRE11, NCR1, NLRP6, NR1H2, OSM, PARP1, PECAM1, PRKN, PRTN3, PTEN, S100A12, SERPINB1, SQSTM1, STAT2, TCEA3, TFG, TRAF3, TREM1, TRIM31, TSLP, UCP1, ULK1, USP47, USP8, ZDHHC1

Column: IRNF_A_2409331_SM4766.docx-0-Gene_Symbol_4
Genes (47): ANO6, APOL1, BAK1, BAX, BHLHE40, BHLHE41, BNIP3, BRCC3, CALM1, CALM2, CALM3, CAPN1, CASP9, CHMP2A, CHMP2B, CHMP3, CHMP4B, CNR1, CYCS, DNMT1, DNMT3A, DNMT3B, DUOX1, EED, EZH2, FADD, H2AX, H2AZ1, H2BC21, H3-3A, H3-3B, IL1A, JUN, MAPK11, NLRP7, POLA1, POLA2, PRIM1, PRIM2, RBBP4, RBBP7, RIPK3, STXBP3, SUZ12, TRPM2, VCAM1, VIM

Column: IRNF_A_2409331_SM4766.docx-0-Gene_Symbol_5
Genes (47): AHSA1, CHMP4A, CHMP4C, CHMP6, CHMP7, H2AC14, H2AC20, H2AC4, H2AC6, H2AJ, H2AZ2, H2BC1, H2BC10, H2BC11, H2BC12, H2BC13, H2BC14, H2BC15, H2BC17, H2BC26, H2BC3, H2BC4, H2BC5, H2BC6, H2BC9, H3C1, H3C10, H3C11, H3C12, H3C14, H3C2, H3C3, H3C4, H3C6, H3C7, H3C8, H4C1, H4C11, H4C12, H4C16, H4C2, H4C3, H4C4, H4C5, H4C8, H4C9, LYST

Column: IRNF_A_2409331_SM4766.docx-0-Gene_Symbol_6
Genes (47): ALK, APAF1, ATG3, BIRC2, BIRC3, CCL5, CDK1, CHMP1A, CSNK1A1, DPEP1, E2F4, GLMN, H2AB1, H2AC18, H2AC19, H2AC7, H2AC8, H2BC7, H2BC8, H3C13, H3C15, H4C13, H4C14, H4C15, H4C6, HKDC1, IRGM, LOC102724334, LY96, MIB1, MYD88, NINJ1, NLRP13, NOS1, NOS2, PKN2, PYDC2, RNF103-CHMP3, SCAF11, SUGT1, TAC1, TACR1, TFAP2A, TLR8, TUBB6, UBE2D2, VPS28

Column: IRNF_A_2409331_SM4766.docx-0-Gene_Symbol_7
Genes (47): ACE2, AKT1, ANXA2, ASIC1, ATF6, ATG7, AXL, BCL2, BECN1, BNIP3L, BTK, CD14, CDC37, CGAS, CHI3L1, CSTB, EGFR, GSTO1, HSF1, HSP90AA1, HSP90AB1, HUWE1, IFIH1, IL13, IL1RN, IL27, IRAK3, LRPPRC, MDM2, MELK, MUC20, NEDD4, NFS1, ORMDL3, PANX1, PDCD6IP, POP1, RAB5A, RIPK1, STXBP2, TLR9, TNFSF13B, UBE2D3, USP24, VPS4B, YWHAE, YWHAZ

Column: IRNF_A_2409331_SM4765.docx-0-Gene_symbol
Genes (25): ACE2, ANXA1, APOE, BHLHE41, BIRC3, CASP1, CASP3, CHI3L1, CITED2, DPEP1, GJA1, GZMA, HTRA1, IFI16, IL18, IL32, JUN, LY96, PECAM1, PTGS2, S100A12, TAC1, VCAM1, VEGFA, VIM
